Gene lists read by software from the paper's tables and supplementary files (Rummagene). Names were converted to human gene symbols, whatever the organism studied; row order is not kept.

Genes (19): RAB2B, HGS, CD63, ADAM10, RAB11B, CHMP5, CD81, CHMP4A, RAB27B, CHMP6, RAB7A, VPS25, RAB27A, RAB2A, CD9, TSG101, RAB35, CHMP4B, CHMP3
Column: JEX2-3-e127.nxml-TABLE_2-Protein

Paper: PMC11080707
